Paper: PMC13710161
Source: Rummagene, which extracts columns of genes from supplementary tables. Genes are given as human symbols even where the study used another organism, and not in the table's order.

Column: 41598_2026_63712_MOESM2_ESM.pdf-14-Gene
Genes (10): CACNA1G CACNA1I CACNA1E CACNA1F CACNA1B CACNA1A CACNA1S CACNA1C CACNA1D CACNA1H
